Paper: PMC8847523
Source: Rummagene, which extracts columns of genes from supplementary tables. Genes are given as human symbols even where the study used another organism, and not in the table's order.

Column: 12298_2021_Article_1123.nxml--Gene
Genes (5): CCL4, GPLD1, CLASRP, FLNB, RSAD2
